Paper: PMC8075558
Gene lists read by software from the paper's tables and supplementary files (Rummagene). Names were converted to human gene symbols, whatever the organism studied; row order is not kept.

Column: 2185-4610-67-017.nxml--Day_0_1
Caption: upregulated genes, 6 (SERPINA3, MMP13, HMOX1 (HO-1), FGG, BCAT1, and IL-6) were proinflammatory genes (**Table 2**)  Top 10 up-regurated genes in cultured isletsSymbolSERPINA3FGGMMP13HMOX1VCANPOSTNIL6C9BCAT1HPX
Genes (10): SERPINA3 CCL13 TPH1 HMOX1 LIF IL6 BCAT1 MT1H MMP13 FGG

Column: 2185-4610-67-017.nxml--Unnamed_4
Genes (10): HMOX1 MMP13 FGG IL6 SERPINA3 C9 VCAN BCAT1 POSTN HPX
